Gene lists read by software from the paper's tables and supplementary files (Rummagene). Names were converted to human gene symbols, whatever the organism studied; row order is not kept.

Genes (9): GAPDH, NR0B1, DKK1, PHLDA1, NKX2-2, CCND1, IGFBP3, UBC, HPRT1
Column: CAM4-12-9802-s001.docx-0-Gene
Caption: element (PPRE) derived from rat acyl‐CoA oxidase gene 19 with a TATA sequence (Figure **S1**)  Appendix S1. Supporting Information  Click here for additional data file

Paper: PMC10166890
